Paper: PMC6520398 (part 3 of 3)
Gene lists read by software from the paper's tables and supplementary files (Rummagene). Names were converted to human gene symbols, whatever the organism studied; row order is not kept.

Column: 41467_2019_10148_MOESM7_ESM.xls-up_gene-ENSG00000243667
Caption: samples, CCLE breast cancer cell lines, and organoids (Supplementary Fig. 9). For non-Basal-like subtypes, 23**4**  Supplementary Data 4
Genes (934): A1BG, A1CF, AAK1, AARSD1, ABCB4, ABCB6, ABCG5, ABHD16A, ABI3, ACAD11, ACAP1, ACBD6, ACE, ACKR1, ACKR5, ACOT12, ACSM5, ACTMAP, ACY1, ADA2, ADAMDEC1, ADAMTSL2, ADAP1, ADAP2, ADCY4, ADH1A, ADH1B, ADH4, ADH6, ADORA2A, AGXT, AGXT2, AHSG, AIF1, AJM1, AKNA, AKR7A3, ALAS2, ALB, ALDH8A1, ALDOB, ALG9, ALOX5AP, ALPL, AMACR, AMBP, ANG, ANGPT2, ANGPTL3, ANKHD1, ANKRD23, ANKRD33B, ANKRD39, ANKRD9, ANTKMT, AOAH, AOC3, APLNR, APOA1, APOA4, APOA5, APOB, APOBR, APOC1, APOC2, APOL4, AQP7, AQP9, ARG1, ARHGAP15, ARHGAP8, ARHGAP9, ARHGEF15, ARHGEF18, ARL17A, ARL2, ARL6IP4, ARMC7, AS3MT, ASGR1, ASGR2, ASPDH, ASPG, ATP5MF-PTCD1, ATP5PO, ATP6V0C, ATP8B4, AVPR1A, BAAT, BABAM1, BACC1, BATF2, BBS1, BCKDHA, BCL2L2-PABPN1, BCL6B, BEST1, BHLHE22, BHMT, BIN2, BIRC7, BLK, BLOC1S3, BOLA2B, BORCS8, BSCL2, BTK, C11orf52, C11orf96, C15orf61, C16orf54, C16orf95, C18orf32, C19orf33, C1QA, C1QB, C1QC, C1QTNF7, C1orf162, C2, C2CD4D, C3AR1, C4A, C4B, C5AR1, C6, C7, C7orf25, C8G, C9, CACNA2D4, CADPS, CALCRL, CASTOR1, CATSPERH, CBY3, CCDC107, CCDC198, CCL11, CCL19, CCL21, CCL8, CCR4, CCR5, CCRL2, CD14, CD163, CD1C, CD1E, CD2, CD209, CD226, CD244, CD247, CD28, CD300A, CD300C, CD300E, CD300LB, CD300LF, CD33, CD34, CD37, CD3D, CD3E, CD3G, CD4, CD48, CD5, CD52, CD53, CD7, CD72, CD74, CD79A, CD84, CD86, CD8B, CD93, CD96, CDC42EP1, CDH5, CDHR2, CDHR5, CDRT4, CEBPB, CEBPD, CELF6, CETP, CFAP206, CFAP298, CFB, CFD, CFHR5, CHERP, CHIT1, CHKB, CHL1, CHMP4A, CHRNA1, CHST1, CHST13, CHTF8, CIITA, CILP, CIMAP1B, CLDN5, CLEC10A, CLEC12A, CLEC14A, CLEC1A, CLEC2B, CLEC3B, CLEC4A, CLEC4E, CLEC4G, CLEC4M, CLEC5A, CLIC2, CLN3, CMKLR1, CNBD2, CNNM2, CNPY2, CNTD1, COL10A1, COLEC11, CORO7, COX4I2, COX6A1, CPA3, CPB2, CPN1, CPN2, CPNE5, CPT1B, CPXM1, CPZ, CR1, CRAMP1, CREB3L3, CRYBB1, CSF1R, CSF2RB, CSNK2B, CSTB, CTLA4, CTSD, CTSS, CTSW, CTXN1, CXCL10, CXCL13, CXCL16, CXCL9, CXCR3, CXCR5, CXCR6, CYBB, CYP2A6, CYP2C8, CYP2C9, CYP2D6, CYP2E1, CYP3A4, CYP3A5, CYP4A11, CYP51A1, CYP8B1, CYSLTR2, CYTH4, DAO, DBNDD2, DCAF8, DDT, DDX39B, DDX47, DENND1C, DES, DIABLO, DIPK2B, DKK2, DLL4, DNAJC4, DNAJC5B, DNASE1L3, DNLZ, DOC2B, DOK2, DPEP1, DPEP2, DPYS, DUSP23, DYNLT2, DYNLT2B, ECH1, ECSCR, EGLN2, EIF4EBP3, ELL3, EMC6, EMCN, ENPP7, ERCC5, ESAM, EVA1B, EVI2A, EXOC3L1, F11, F12, F13A1, F2, F5, FAAP20, FABP4, FAM124B, FAM234A, FAM47E-STBD1, FAM78B, FASLG, FBXO10, FCER1A, FCER1G, FCGR1A, FCGR2A, FCGR2B, FCGR3A, FCGR3B, FCN1, FCN3, FCRL3, FCRL5, FCRL6, FERMT3, FGA, FGF14, FGR, FHL5, FITM1, FIZ1, FLT1, FMC1, FMO3, FN3K, FNTB, FOLR2, FOXD1, FOXP3, FPR3, FTCD, FTH1, FUT7, FXYD1, GADD45GIP1, GAPT, GBP5, GBP7, GET4, GIMAP1, GIMAP4, GIMAP5, GIMAP6, GIMAP7, GIMAP8, GJA4, GLIPR2, GLT1D1, GLYAT, GMFG, GNG10, GNGT2, GNLY, GOLGA8N, GPBAR1, GPR146, GPR171, GPR174, GPR18, GPR183, GPR34, GPR37L1, GPR4, GPR65, GPR82, GPR84, GPT, GRAP, GRAPL, GSTA1, GYS2, GZMA, GZMB, GZMH, GZMK, H3-3A, HABP2, HAMP, HAO2, HAUS7, HAVCR2, HBA1, HBA2, HBB, HCK, HCLS1, HCST, HES4, HIGD1B, HIRA, HJV, HK3, HLA-A, HLA-DMA, HLA-DMB, HLA-DPA1, HLA-DPB1, HLA-DQA1, HLA-DQB2, HLA-DRA, HLA-DRB1, HLA-DRB5, HNF4A, HOPX, HOXC4, HP, HPGDS, HPR, HPX, HRG, HSD11B1, HSD17B13, HSD17B6, HSPA12B, HTR2B, IBSP, ICOS, IDS, IFI30, IFITM1, IGF1, IGF2, IGFALS, IGFLR1, IGLL5, IGSF6, IL10, IL10RA, IL18RAP, IL2RB, IL2RG, IL3RA, IL4I1, INAFM1, INHBC, INS-IGF2, IRF4, IRF7, IRF8, IRF9, ITGAL, ITGAM, ITGAX, ITGB7, ITIH1, ITIH2, ITIH3, ITIH4, ITK, JAML, JCHAIN, JMJD7, JUND, KCNA3, KCNC4, KCNE3, KCNJ14, KCNMB1, KCNN3, KCNRG, KDR, KIAA0408, KIAA1755, KLC1, KLHL6, KLRB1, LAG3, LAMP5, LAPTM5, LAX1, LCK, LCP2, LDLRAD2, LGALS4, LGALS9, LILRA1, LILRA2, LILRA4, LILRA5, LILRA6, LILRB1, LILRB2, LILRB3, LILRB4, LILRB5, LIMD2, LIN37, LLPH, LOC124900286, LOXHD1, LRFN4, LRRC14B, LRRC25, LRRC37A2, LSM12, LSMEM2, LSP1, LST1, LUC7L2, LY86, LYL1, LYVE1, LYZ, MAFB, MAP1S, MAP4K1, MARCO, MASP2, MAT1A, MCRIP1, MCRIP2, MDP1, MED26, MEI1, MEMO1, MIA2, MICOS10, MINDY4, MLLT1, MLST8, MMP11, MMP23B, MMP9, MMRN1, MNDA, MRPL30, MRPL38, MRPS17, MS4A4A, MS4A6A, MT1F, MT1G, MT1H, MT1M, MT1X, MTCL3, MTCP1, MTFP1, MTG1, MTHFS, MUSTN1, MYADML2, MYH11, MYO1F, MYO1G, MYZAP, MZT2B, NAA60, NAT8, NCF1, NCF4, NCKAP1L, NDST2, NDUFA11, NDUFA7, NDUFA9, NDUFB8, NEDD8, NHEJ1, NHSL2, NICOL1, NKG7, NKX6-2, NLRC3, NLRC4, NLRP12, NME1, NME2, NOS3, NOVA2, NPC1L1, NPIPB5, NPL, NPRL3, NPW, NR1I2, NR1I3, NR2C2, NR2F6, NRN1L, NT5C1B, NUGGC, OIT3, OMD, OR51E1, ORM1, ORM2, OSCAR, OSM, OTC, P2RX1, P2RX7, P2RY11, P2RY12, P2RY13, P2RY14, P2RY8, PAH, PAM16, PARP15, PARVG, PCDH12, PCDH17, PCK1, PDCD1, PDE1B, PDE6G, PDF, PDLIM2, PDXP, PERM1, PET100, PET117, PGLS, PGLYRP2, PHC1, PHKG1, PIK3CG, PILRA, PIPOX, PLA1A, PLA2G2A, PLA2G4B, PLCB2, PLD4, PLEK, PLG, PLGLB1, PLGLB2, PLLP, PLN, PLVAP, PLXNC1, PMF1, PNMA8B, PON1, POU2F2, PPAN, PPBP, PPDPF, PRAF2, PRAM1, PRAP1, PRELP, PREX2, PRF1, PRG4, PRKCB, PRND, PROC, PRODH2, PRORP, PROZ, PRR29, PRR36, PRR5, PRR7, PSMA1, PSMA2, PSMA6, PSMD9, PSTPIP1, PTCD1, PTGES3L-AARSD1, PTH1R, PTP4A3, PTPMT1, PTPN7, PTPRC, PXMP2, PYCR2, PYHIN1, PZP, RAB43, RAB4B, RAB5C, RAB5IF, RABGEF1, RAD51D, RAMP2, RAMP3, RAPGEF6, RARRES2, RASA4, RASAL3, RASD2, RASGRP2, RASGRP4, RASL10A, RAVER1, RBM34, RBM4, RBP4, RBX1, RDH16, RENBP, RFNG, RGS1, RGS18, RNASE1, RNASE2, RNASE6, RNASEK, RNASET2, RNF31, RNPS1, ROBO4, RPL17, RPL18A, RPL26, RPL36A, RPL39, RPS10, RPS15A, RPS28, RSKR, RSPH9, RTEL1, RTN4RL2, RWDD3, S1PR2, S1PR4, SAMSN1, SARNP, SARS2, SASH3, SCARF1, SCIMP, SCLY, SCML4, SDHAF2, SDS, SELP, SEPTIN1, SERINC5, SERPINA1, SERPINA10, SERPINA6, SERPINC1, SERPIND1, SERPINF2, SERPING1, SGCA, SGK3, SH2B2, SH2D1A, SH2D2A, SH2D3C, SH3BGRL3, SHANK3, SHB, SHFL, SIGLEC1, SIGLEC10, SIGLEC11, SIGLEC14, SIGLEC7, SIGLEC8, SIGLEC9, SIT1, SLA, SLA2, SLAMF1, SLAMF6, SLAMF7, SLAMF8, SLC10A1, SLC11A1, SLC13A4, SLC15A3, SLC22A1, SLC22A7, SLC22A9, SLC25A10, SLC25A47, SLC2A5, SLC39A3, SLC4A5, SLC5A10, SLC6A1, SLC7A7, SLCO2B1, SLIT1, SLITRK2, SLX1A, SLX4IP, SMIM10L1, SMLR1, SNRPN, SNX20, SOCS1, SOX17, SOX18, SPAAR, SPDYE3, SPECC1L, SPI1, SPIB, SPN, SRL, SRXN1, STAB1, STAP1, STBD1, STIMATE, STRADA, STXBP2, SUCNR1, SULT1B1, SYVN1, TAGAP, TAL1, TASL, TATDN2, TAX1BP3, TBC1D10A, TBC1D10C, TDRD10, TECR, TESK1, TESPA1, TFR2, THEMIS, TIE1, TIFAB, TIGIT, TLCD2, TLCD4-RWDD3, TLDC2, TLR7, TLR8, TM4SF4, TM4SF5, TMBIM4, TMC8, TMEFF1, TMEM140, TMEM150B, TMEM160, TMEM163, TMEM200C, TMEM233, TMEM273, TMEM35B, TMEM88, TMIGD3, TNFRSF13C, TNFRSF4, TNFSF13, TNFSF13B, TNFSF8, TOMM5, TPSAB1, TPSB2, TRAPPC5, TRIM34, TRIOBP, TSPAN32, TSPAN7, TTC4, TUBA8, TUBB1, TUBB3, TUT1, TVP23A, TWF2, TXNDC5, TYMP, TYROBP, U2AF1L4, UBASH3A, UBD, UBE2F, UBE2V1, UGT1A1, UGT2B15, UQCR11, USHBP1, VAMP2, VASH1, VCAM1, VIL1, VKORC1, VPS33A, VSIG4, VTN, VWF, WAS, WBP1, WDFY4, WDR45, WNT2B, XCL2, XCR1, XPNPEP2, ZACN, ZAP70, ZBP1, ZBTB12, ZBTB16, ZFP92, ZGPAT, ZNF177, ZNF23, ZNF296, ZNF358, ZNF366, ZNF385C, ZNF410, ZNF564, ZNF575, ZNF683, ZNF709, ZNF763, ZNF831

Column: 41467_2019_10148_MOESM7_ESM.xls-down_gene-ENSG00000247595
Caption: samples, CCLE breast cancer cell lines, and organoids (Supplementary Fig. 9). For non-Basal-like subtypes, 23**4**  Supplementary Data 4
Genes (66): AK6, ALG1L2, ANKRD36, ANKRD36C, AP1S3, BRIP1, CCDC18, CDC7, CDK1, CENPI, CEP295, CLHC1, CLIP4, CLSPN, DEPDC1, DEPDC4, DLGAP5, DNA2, DNAJC24, EBLN2, ERCC6L, ERCC8, ESCO2, FAM169A, FANCB, FANCD2, FANCM, FEM1A, G2E3, GAS2L3, GMFB, GSTCD, GTF2H3, H1-4, H2BC11, H2BC12, HELLS, HMGCR, HMGCS1, IBTK, IMMP1L, INAFM2, ITGB1BP2, KIAA1586, KIF14, KIF20B, KNL1, LSM8, MCM8, MFAP3, MICA, PHLPP2, POLQ, PRC1, SEMA3C, SMIM11, STARD4, TBC1D31, TFAM, TNPO1, TTK, TWSG1, XRCC2, ZDHHC17, ZGRF1, ZNF888

Column: 41467_2019_10148_MOESM4_ESM.xls-CCLE_hypermutated_genes-the_25_genes_mentioned_in_Fig_S1c_were_colored_red
Caption: Consistent with previous research, we identified a long-tailed mutation spectrum of the **1**  Supplementary Data 1
Genes (32): AAK1, ADAM17, ADAM28, ADGRG4, AKAP12, AKAP9, ALPK2, CEP43, CLTCL1, EPHA6, ETV1, FLI1, FN1, GRIA3, GUCY2C, ILK, ITPR2, KLK7, MAML3, MAP3K1, MAP3K14, NCAM1, NPR1, NR1H2, PAX3, PRKDC, RECQL4, STK31, TMEM123, TP53, TTN, VEGFC
